Source: Rummagene, which extracts columns of genes from supplementary tables. Genes are given as human symbols even where the study used another organism, and not in the table's order.

Genes (16): CAT HSPA1A KCNQ4 GJB2 KCNQ1 SOD2 KCNJ10 PCDH15 CDH23 ESRRB KCNE1 GRM7 PON2 GJB4 MYH14 GJB1
Column: v1.xml-TABLE_3-Gene

Paper: PMC7343220
